Paper: PMC10235536
Source: Rummagene, which extracts columns of genes from supplementary tables. Genes are given as human symbols even where the study used another organism, and not in the table's order.

Column: fcvm-10-1187514.nxml--Effector
Caption: resulting in increased SERCA2a expression and cardiac function improvement in mice failing hearts (13) (**Table 1**)  Roles of m6A enzymes in the cardiovascular systemMETTL3UpregulationDownregulationFTOMETTL14ALKBH5YTHDC1
Genes (5): ALKBH5 FTO METTL14 METTL3 YTHDC1
